Paper: PMC9583257
Gene lists read by software from the paper's tables and supplementary files (Rummagene). Names were converted to human gene symbols, whatever the organism studied; row order is not kept.

Column: Data_Sheet_1.docx-2-Symbol
Caption: the main biochemical metabolism and signaling pathways involved in the DEMs between the groups (**Supplementary Table 1**)  Click here for additional data file
Genes (14): ALDOA HNRNPK CCL14 FCGBP CPS1 C4B HSD17B10 GP1BA CFD LGALS3BP LRG1 RPS10 SLC3A2 ABCA2

Column: Data_Sheet_1.docx-3-Symbol
Caption: the main biochemical metabolism and signaling pathways involved in the DEMs between the groups (**Supplementary Table 1**)  Click here for additional data file
Genes (9): FCGBP FAH CST3 SERPINA3 CD163 PIGR ANXA1 C7 IGFBP2

Column: Data_Sheet_1.docx-4-Name
Caption: the main biochemical metabolism and signaling pathways involved in the DEMs between the groups (**Supplementary Table 1**)  Click here for additional data file
Genes (15): KRT10 ALDOB GP5 KRT2 MYH1 FBLN1 HRNR PPBP DSP FLG2 JUP KRT9 DSG1 S100A9 KRT5

Column: Data_Sheet_1.docx-5-Name
Caption: the main biochemical metabolism and signaling pathways involved in the DEMs between the groups (**Supplementary Table 1**)  Click here for additional data file
Genes (22): ABCA2 SELENOP S100A8 IGFBP2 ANXA1 PIGR FBLN1 LRG1 FAH SERPINA3 CST3 C7 CD163 KRT2 GP1BA HNRNPK RPS10 KNG1 C4B FCGBP KRT9 CFD

Column: Data_Sheet_1.docx-6-Name
Caption: the main biochemical metabolism and signaling pathways involved in the DEMs between the groups (**Supplementary Table 1**)  Click here for additional data file
Genes (23): DSP SELENOP RPS10 HSD17B10 FCGBP CFD SLC3A2 GP1BA PPBP C4B DSG1 ALDOA LGALS3BP CCL14 HNRNPK PF4 FLG2 CST3 ARG1 LTBP1 KNG1 CPS1 GP5
